Paper: PMC3130030
Source: Rummagene, which extracts columns of genes from supplementary tables. Genes are given as human symbols even where the study used another organism, and not in the table's order.

Column: pone.0021332.s004.xls-Table_S2-gene_name; pone.0021332.s003.xls-Table_S1-Region; pone.0021332.s005.xls-Table_S3-Region
Caption: A list of all primer pairs and their normalized sequencing yield is provided in **Table S2**  List of all primer pairs and amplicon yield in the experiment: The primer sequences and target genes are provided. The mean number of aligned finished reads for each amplicon normalized on 100,000 reads over all four libraries is provided in the column “normalized mean” in addition to the raw sequence counts per amplicon and the normalized (on 100,000 reads per library) reads for each of the four samples.(XLS)  Click here for additional data file
Genes (61): ADHFE1, AGTR1, ALKAL1, ALX4, AOX1, BTG4, CCKBR, CCNA1, CDK2, CHGA, CYRIB, DAPK1, DES, DMRT1, DNMT1, DNMT3B, EPHA7, ETV1, EYA4, FCN2, FGF3, FGF5, FGF6, FLT1, FRZB, GAS7, GATA4, GRIK1, GSDME, HOXA9, IGF2, IGFBP3, IRF4, JAKMIP1, LOX, MTA1, MYO3A, MYOD1, NELL1, NRG1, PLS3, PLXDC2, PROK2, PTGS2, RB1, RBP1, RXRG, SH3GL3, SLIT2, SMAD7, SNRPN, SOX1, SOX17, STK31, TFPI2, TJP1, TLE1, TLX3, TUSC3, ZNF132, ZNF671

Column: pone.0021332.s007.xls-Table_S5-locus
Caption: data using the author's pipeline and BS pyrosequencing data using conventionally designed control assays (**Table S5**)  The table provides an overview of the 18 manually designed pyrosequencing assays for the replication of the measurement of DNA methylation at 17 selected loci. Note, that for the IGF2 locus, an assay on the forward and the reverse strand has been designed.(XLS)  Click here for additional data file
Genes (13): AGTR1, CCNA1, CDK2, DAPK1, DNMT1, DNMT3B, ETV1, FGF6, GAS7, PLS3, SLIT2, SNRPN, TUSC3
